Paper: PMC3412851 (part 1 of 9)
Source: Rummagene, which extracts columns of genes from supplementary tables. Genes are given as human symbols even where the study used another organism, and not in the table's order.

Column: pone.0042377.s012.xls-103T_vs_103N_up-Unnamed_11
Caption: the matched normal tissues, while an average of 1743 mRNAs (range from 1081–2140) down-regulated (**Table S12**)  Differentially Expressed mRNAs.(XLS)  Click here for additional data file
Genes (1975): A4GALT, AAMDC, AAR2, AARSD1, ABCC3, ABCC9, ABCF2, ABCG2, ABI3, ABITRAM, ABT1, ACAN, ACBD6, ACE, ACKR1, ACOX3, ACTN1, ACTR10, ACYP1, ADA, ADAMTSL4, ADAP2, ADCY3, ADCY4, ADCY7, ADGRL4, ADISSP, ADM, ADORA2A, ADORA3, ADPRS, ADSL, AEN, AFAP1L1, AGA, AGFG1, AHDC1, AHNAK, AIDA, AIF1, AIRE, AKAP12, AKR1C4, ALDH1A3, ALDH3A2, ALDH7A1, ALDOC, ALKBH2, ALKBH3, ALPK2, AMDHD2, AMOTL2, AMY1C, AMY2A, AMY2B, AMZ2, ANGPT2, ANGPTL4, ANKFY1, ANKHD1, ANKHD1-EIF4EBP3, ANKRD36, ANKRD37, ANKRD39, ANO1, ANO6, ANXA1, ANXA2, ANXA4, ANXA5, AP1S2, AP3S1, AP4B1, AP4S1, AP5Z1, APAF1, APCDD1L, APH1B, APLN, APLNR, APOBEC3F, APOC1, ARC, ARFRP1, ARHGAP18, ARHGAP28, ARHGAP42, ARHGAP5, ARHGDIB, ARHGEF15, ARID2, ARID5B, ARL14EP, ARL16, ARL17A, ARL2BP, ARL4A, ARL4C, ARL6IP5, ARMCX1, ARMCX6, ARPC1A, ARPC2, ARPC5, ARPC5L, ARVCF, ASIP, ASPRV1, ASTE1, ATF4, ATF7IP, ATG12, ATG16L2, ATOSB, ATP13A3, ATP2C1, ATP5PF, ATP8B2, ATRN, AXL, B3GALT6, B3GNT2, B3GNT9, B4GALNT4, B9D2, BABAM2, BACE2, BAHCC1, BAIAP2, BASP1, BAX, BBS10, BBS7, BCKDK, BCL11A, BCL2, BCL6B, BECN1, BEND5, BEX3, BEX4, BFAR, BICD1, BID, BIRC2, BLMH, BLOC1S3, BLTP3B, BLZF1, BMP2, BMP2K, BMP6, BMS1, BNIP2, BNIP3L, BOD1, BPNT2, BST2, BTBD19, BTF3, BTF3L4, BTN3A1, BTN3A2, C10orf71, C11orf58, C12orf57, C17orf67, C18orf21, C19orf33, C19orf47, C1QA, C1QB, C1QC, C1QTNF5, C1R, C1RL, C1S, C1orf162, C1orf21, C1orf54, C2CD4C, C3AR1, C3orf70, C5orf15, C7, C8orf58, C9orf50, CACUL1, CALCOCO2, CALCRL, CALD1, CALHM6, CALU, CAMK1D, CAMKK1, CAMKK2, CAMLG, CAP2, CAPZB, CARD10, CARD16, CARD9, CASP1, CASP10, CATSPER2, CATSPERZ, CAV2, CAVIN1, CAVIN3, CBFB, CBLN3, CBR3, CBX3, CBY1, CCAR1, CCDC102A, CCDC127, CCDC184, CCDC28A, CCDC34, CCDC59, CCDC61, CCDC74A, CCDC74B, CCDC85A, CCDC85B, CCDC90B, CCDC91, CCDC9B, CCL20, CCN4, CCN5, CCND2, CCNJL, CCNL1, CCR10, CCSER2, CCT2, CCT4, CD163, CD164L2, CD1E, CD247, CD248, CD300A, CD34, CD36, CD40, CD44, CD59, CD63, CD9, CD93, CD99, CDA, CDC123, CDC14A, CDC14B, CDC16, CDC26, CDC27, CDC37, CDC42EP3, CDK2AP1, CDK4, CDK7, CDKL3, CDON, CDR2L, CDV3, CEBPB, CELF1, CENPP, CEP170, CEP290, CEP68, CETN3, CFAP20, CFAP251, CFAP36, CFB, CFD, CFDP1, CFH, CFHR1, CFHR3, CFLAR, CHIA, CHIC2, CHM, CHML, CHMP2A, CHST1, CHST12, CHST14, CHST2, CHST7, CHST8, CHTF18, CHTF8, CHTOP, CHURC1, CIB2, CIMAP1B, CIMAP1D, CKLF, CLASRP, CLDN14, CLDN22, CLEC12A, CLEC14A, CLEC1B, CLIC1, CLIC2, CLMB, CLNS1A, CMAS, CMC4, CMSS1, CNIH4, CNOT2, CNOT4, CNOT7, CNOT8, CNRIP1, CNTRL, COASY, COL15A1, COL1A1, COL1A2, COL22A1, COL23A1, COL4A1, COL5A2, COL5A3, COL6A2, COLEC11, COMT, COPA, COPG1, COPS5, COPS6, COPZ2, COX4I2, COXFA4L2, CP, CPE, CPLANE1, CPLX1, CPNE7, CRBN, CRELD2, CREM, CRIP1, CRIP2, CRKL, CRLF1, CRNKL1, CROCC, CRTC3, CRYBB2, CRYGS, CSAD, CSF3R, CSNK1A1, CSNK1G1, CSRNP1, CSRP2, CST6, CST7, CSTPP1, CTSC, CTSK, CTSL, CTU2, CUTC, CUX2, CWC22, CXCL16, CXCL2, CXCR6, CYB561D1, CYB5R5, CYBRD1, CYGB, CYP2J2, CYP2R1, CYTH2, CZIB, DAAM2, DARS1, DCAF16, DCBLD1, DCTN6, DCUN1D3, DCUN1D5, DDB2, DDIT4, DDRGK1, DDX1, DDX18, DDX27, DDX41, DDX47, DDX55, DDX6, DEGS1, DEK, DENND5A, DENR, DEPDC5, DEPP1, DGUOK, DIAPH2, DIP2A, DIPK2B, DLX4, DNAAF19, DNAAF5, DNAJA1, DNAJB12, DNAJB6, DNAJC13, DNAJC18, DNAJC22, DNAJC25-GNG10, DNM1L, DNMT1, DNTTIP2, DOK1, DOK2, DOK3, DPCD, DPEP2, DPF2, DPH5, DPM1, DPM2, DPP8, DPYD, DRAM1, DRAM2, DRD4, DSEL, DTD1, DTNBP1, DTWD1, DUSP1, DUSP12, DUSP14, DUSP6, DYNC1I2, DYNC1LI1, DZIP1L, EBF4, EBPL, ECM1, ECSCR, EEF1B2, EEF1D, EFCAB7, EFCC1, EFEMP1, EFNA1, EFNA3, EFNB1, EFNB2, EGFL7, EGFL8, EGLN1, EGLN3, EHD2, EID1, EIF1AD, EIF2A, EIF2B2, EIF3D, EIF3H, EIF3I, EIF4A1, EIF4A2, ELF1, ELL, ELL2, ELMO1, ELN, EMC2, EMC4, EMC7, EMC8, EMG1, EMILIN1, EMP3, ENO2, ENOSF1, ENPEP, ENPP1, ENPP3, EOMES, EPHB6, EPOP, EPSTI1, ERAP1, ERCC1, ERCC3, ERGIC1, ERI2, ERICH1, ERLEC1, ESAM, ETV7, EVA1C, EWSR1, EXOC3L2, EXOC7, EXOSC10, EXOSC3, EXOSC5, EXOSC9, F13A1, F2R, F8, FABP5, FADS1, FAM110D, FAM111A, FAM114A1, FAM133B, FAM156B, FAM162A, FAM162B, FAM167B, FAM174B, FAM219A, FAM229B, FAM241A, FAM43A, FAM43B, FAM50A, FAM53B, FAM89A, FANCL, FANCM, FAP, FARS2, FARSB, FBLIM1, FBXL7, FBXO41, FCER1G, FCGR2B, FCHSD1, FCN2, FCN3, FDPS, FEM1C, FERMT2, FERMT3, FGB, FGD6, FGF13, FGF8, FGFR4, FHIP2A, FHIP2B, FHL3, FIBP, FIGN, FIGNL1, FKBP11, FKBP1A, FKBP7, FKBPL, FLCN, FLRT2, FLT1, FLT4, FN1, FN3KRP, FNDC1, FOLH1, FOLR2, FOXD2, FOXF1, FOXK1, FOXL1, FOXS1, FPR1, FPR2, FPR3, FRA10AC1, FRMD8, FRZB, FSCN1, FSTL1, FSTL3, FUNDC1, FUNDC2, FUT1, FUT4, FXR1, FXYD5, FYN, FZD4, GABPB1, GAL3ST4, GALNT1, GBE1, GBGT1, GBP2, GBP5, GCNT1, GDF11, GFOD1, GFPT1, GGNBP2, GGT5, GIMAP1, GIMAP5, GIMAP7, GIPC1, GIT1, GIT2, GJA4, GJB2, GJC2, GLA, GLE1, GLIPR1, GMFG, GMNN, GMPS, GNA15, GNAQ, GNG10, GNG11, GNG2, GNLY, GOLGA6L9, GOLGB1, GON4L, GORAB, GOSR2, GPALPP1, GPAT2, GPBP1, GPC1, GPC6, GPIHBP1, GPKOW, GPR146, GPR173, GPR20, GPR26, GPR34, GPR4, GPSM1, GPX7, GRAP, GRB10, GRIK5, GRIN2D, GRPEL2, GSTA4, GSTCD, GSTT2B, GTF2A1L, GTF2B, GTF2E2, GTF2F1, GTF2F2, GUCA1B, GUCY1A1, GUCY1B1, GYG1, GZMB, H2AZ2, H2BC12, H2BC14, H2BC15, H2BC18, H2BC26, H4C11, H4C12, H4C15, H6PD, HAS3, HAUS1, HAUS4, HAUS7, HCFC2, HDAC11, HDAC3, HDGFL3, HECTD1, HELQ, HERC5, HERPUD1, HEYL, HGF, HHEX, HHIPL1, HID1, HIGD1B, HIKESHI, HILPDA, HK2, HLA-C, HLA-DPA1, HLA-DPB1, HLA-DRB5, HLA-F, HMBOX1, HMGB1, HMGN2, HMGN4, HMOX1, HNMT, HNRNPAB, HNRNPDL, HNRNPH3, HOMER2, HOMER3, HOXC11, HOXD11, HOXD9, HPF1, HPR, HRAS, HRCT1, HS3ST2, HSCB, HSP90AA1, HSPA12A, HSPA12B, HSPA5, HSPA6, HSPB2, HTATIP2, HTR3D, HTRA3, HYI, IDS, IER5, IFI16, IFI27, IFI27L2, IFI44, IFIT5, IFITM1, IFITM2, IFNAR2, IFNGR1, IFT172, IFT52, IGF1, IGFBP2, IGFBP5, IGLL5, IGSF21, IKBIP, IL10RB, IL18, IL1RAP, IL4R, IMPDH1, IMPDH2, INAFM1, INKA1, INO80C, INPP5D, INSIG2, INTS10, INTS3, INTU, IRS2, IRX3, ISG15, ITGA1, ITGA5, ITGAM, ITPKB, ITSN1, JAM2, JAZF1, JMJD1C, JMJD6, JUN, KALRN, KANK3, KAT8, KATNBL1, KAZN, KBTBD13, KBTBD2, KCNE3, KCNH3, KCNJ1, KCNK3, KCNN2, KCTD11, KCTD20, KCTD9, KDELR3, KDM2B, KDM4C, KHNYN, KIAA1143, KIF1B, KIF21B, KIF3A, KIF7, KIFBP, KIN, KLC1, KLF6, KLF9, KLHDC8B, KLHL2, KLHL27, KLHL35, KMT2E, KNOP1, KPNA2, KRABD3, KRABD5, KRAS, KRTAP10-2, LAIR1, LAIR2, LAMA4, LAMA5, LAMB2, LAMP2, LANCL2, LAPTM5, LARP7, LCAT, LDB2, LDHA, LEPR, LEPROTL1, LGALS1, LGALS3, LGALS9C, LGI4, LGR6, LHFPL6, LIG3, LILRB1, LIMK2, LIMS3, LIN37, LIPT1, LIX1L, LLPH, LMAN1, LMAN2, LMBR1L, LMNA, LMTK1, LOXL1, LPAR2, LPAR4, LPAR6, LPCAT1, LRCH1, LRG1, LRMDA, LRRC17, LRRC23, LRRC43, LRRC4B, LRRC70, LRRC8E, LRRFIP1, LSM14A, LSM2, LSM6, LST1, LTA4H, LTBP1, LTBP2, LTBR, LUC7L, LUC7L3, LXN, LY96, LYAR, LZTS1, MACF1, MAFB, MAFK, MAGOH, MAGT1, MAMDC4, MAN2C1, MANBA, MAP1A, MAP1LC3B, MAP1S, MAP3K20, MAP3K6, MAP4K4, MAP6, MAPK1, MAPK12, MAPKAPK5, MARCKSL1, MARK3, MASP1, MB, MBD2, MBD6, MCAM, MCUB, MDGA1, MDK, MDM2, MDP1, ME2, MEA1, MECP2, MECR, MED10, MED26, MED27, MED30, MED4, MED6, MED8, MEF2D, MEGF6, MEIS1, MERTK, MESD, METAP1D, METAP2, METTL17, METTL22, METTL25, METTL26, METTL3, MEX3B, MFSD11, MGP, MIB2, MICA, MICAL3, MICALL1, MINDY2, MINDY3, MIS18A, MITD1, MIXL1, MLEC, MLH3, MLPH, MMD, MMP11, MMP19, MMP28, MMP7, MN1, MNAT1, MOB2, MOB4, MPEG1, MPHOSPH8, MPIG6B, MPRIP, MPZL2, MRNIP, MRPL11, MRPL22, MRPL35, MRPL55, MRPS31, MRTO4, MS4A4A, MS4A6A, MS4A7, MSH6, MSR1, MSX1, MT3, MTDH, MTF2, MTFP1, MTMR11, MTRF1L, MTSS1, MTSS2, MUS81, MVB12A, MVB12B, MXD4, MXRA7, MYADM, MYBBP1A, MYCBP2, MYDGF, MYL12A, MYL5, MYL6, MYLIP, MYLK, MYNN, MYOF, N4BP2L2, NAA38, NAAA, NAALADL1, NAB1, NACA, NACC2, NAE1, NAMPT, NANS, NAP1L1, NBPF15, NCAN, NCAPH2, NCEH1, NCF4, NCK2, NCOR1, NDN, NDRG4, NDUFA12, NDUFS2, NDUFV3, NEDD9, NEFL, NEMF, NEURL1B, NFATC1, NFATC3, NFIL3, NFU1, NFX1, NGDN, NGFR, NIN, NKAP, NKAPD1, NKD2, NKG7, NLGN2, NLRP1, NMB, NME1-NME2, NME2, NNMT, NOB1, NOL3, NOL4L, NOL9, NOP16, NOP56, NOP58, NOPCHAP1, NOSTRIN, NOTCH3, NOTCH4, NOVA2, NPC2, NPDC1, NPFF, NPM1, NR1H3, NR2C1, NR2C2AP, NR2F1, NRARP, NRDC, NRGN, NRIP2, NRM, NRN1L, NRP1, NRP2, NRROS, NSMCE2, NSRP1, NTAN1, NTPCR, NUCB2, NUCKS1, NUDCD2, NUDT1, NUMBL, NUPR1, NUS1, NXNL2, OAS1, OAS2, OAZ2, OBSCN, ODAD3, ODF2, OFD1, OLFM1, OLFM2, OLFML2A, OLFML3, ORAI1, ORAI3, ORC3, ORC5, ORMDL1, OS9, OSBPL7, OSER1, OSGEP, OSMR, OSTF1, OTOA, P3H1, P3H4, P4HA2, PABIR3, PABPC4, PABPC4L, PACRGL, PACS2, PAF1, PAIP2, PAK1IP1, PAK2, PALB2, PALMD, PAM, PAQR4, PARD3, PARK7, PARL, PARP9, PARVA, PAX2, PBDC1, PCDH12, PCDH17, PCDHA7, PCDHB10, PCDHB13, PCDHB14, PCDHB16, PCDHB2, PCDHB3, PCDHB4, PCDHB6, PCED1A, PCID2, PCOLCE, PCSK6, PCYOX1L, PDCD6, PDCD7, PDCL, PDE4DIP, PDE7A, PDGFB, PDIA5, PDLIM1, PDLIM7, PDP1, PDZD2, PEA15, PEAR1, PECAM1, PELI1, PELO, PER1, PES1, PF4, PFDN5, PFKP, PGAM4, PGAP4, PGF, PGGHG, PGK1, PGR, PGRMC2, PHAX, PHETA2, PHF14, PHF20L1, PHF3, PHLDA1, PHLDA2, PHLDA3, PHYKPL, PIAS2, PIBF1, PIGB, PIGC, PIGF, PIGL, PIGP, PIGZ, PIN4, PKD1L2, PKN3, PLA1A, PLA2G4C, PLA2G4F, PLAAT3, PLAC8L1, PLAT, PLAUR, PLBD1, PLCD3, PLCXD3, PLCZ1, PLEK2, PLEKHH3, PLEKHM2, PLIN2, PLK3, PLOD1, PLP2, PLPP1, PLPP3, PLSCR1, PLSCR3, PLVAP, PLXDC1, PLXDC2, PLXNA2, PLXNA3, PLXND1, PML, PMP22, PNCK, PODN, POF1B, POFUT1, POFUT4, POLB, POLD1, POLG, POLG2, POLR1C, POLR1D, POLR1F, POLR1H, POLR2G, POLR3C, POLR3GL, POMP, POMZP3, PON2, POP4, POSTN, POU5F1, POU5F1B, PPDPFL, PPFIBP1, PPIB, PPIC, PPIE, PPIH, PPM1B, PPM1F, PPP1R3B, PPP1R3C, PPP1R3G, PPP1R7, PPP1R9B, PPP2CA, PPP2R1B, PPP2R2A, PPP2R5C, PPTC7, PPWD1, PRAF2, PRDM15, PRDM4, PRDX4, PRICKLE2, PRKCSH, PRMT2, PRMT2IP, PROCR, PROS1, PRPF3, PRPF4, PRR4, PRRC1, PRRT1, PRRX2, PRSS23, PRSS53, PSIP1, PSMA1, PSMA6, PSMB1, PSMB10, PSMB7, PSMB8, PSMB9, PSMC1, PSMD1, PSMD10, PSMD4, PSMG2, PSORS1C1, PTEN, PTGER2, PTGER3, PTGIR, PTGS1, PTP4A2, PTP4A3, PTPN2, PTPRU, PWP1, PWWP2A, PYCARD, QPCTL, QRFPR, RAB13, RAB14, RAB1A, RAB24, RAB31, RAB33A, RAB37, RAB40A, RAB42, RAB4A, RAB6A, RAB6B, RAB6C, RAB9B, RABGGTB, RABL2A, RAD51C, RAI1, RALA, RAMP1, RAMP2, RAMP3, RANBP1, RAP2A, RAP2B, RAPH1, RARRES2, RARS1, RARS2, RASAL2, RASAL3, RASD2, RASGRF1, RASIP1, RASL10B, RASL12, RBIS, RBM19, RBM5, RBM7, RBMS1, RBMS3, RBMX, RBP7, RBPJ, RBPMS, RC3H2, RCC2, RCSD1, RDX, RELB, RELL1, REP15, RERG, RESF1, RFC2, RFK, RFLNB, RGCC, RGPD2, RGPD3, RGPD4, RGPD6, RGS1, RGS12, RGS16, RGS3, RGS5, RGS9, RHBDF1, RHOB, RHOJ, RHOQ, RHOU, RHOV, RILPL2, RIMBP3B, RIMBP3C, RIOK2, RIPK3, RIT1, RMC1, RNASE1, RNASE6, RNASEH2B, RNASET2, RND1, RND3, RNF112, RNF113A, RNF115, RNF149, RNF170, RNF181, RNF213, RNF25, RNF7, RNFT2, RNMT, RNPS1, RO60, ROBO4, ROM1, ROR2, RP9, RPA2, RPA4, RPAIN, RPF2, RPGR, RPL13, RPL14, RPL17, RPL23A, RPL27, RPL3, RPL31, RPL32, RPL34, RPL35A, RPL38, RPL39L, RPL41, RPL7L1, RPL9, RPLP0, RPS14, RPS15A, RPS27L, RPS29, RPS4Y1, RPS6KA1, RPS6KA3, RRAD, RRAGC, RRP1, RRS1, RSF1, RSL1D1, RSU1, RTCA, RTF2, RTL8B, RUFY3, RUNX2, RXRA, S100A16, S100A3, S100A4, S100A8, S100A9, S100PBP, S1PR1, S1PR2, S1PR3, SAE1, SALL2, SAMD4B, SAMD8, SAMHD1, SAMM50, SAMSN1, SANBR, SAP30, SARAF, SARNP, SAT1, SAV1, SBDS, SBSPON, SCAF11, SCARB1, SCARB2, SCFD2, SCGB1A1, SCGB3A1, SCGN, SCLT1, SCNM1, SCO2, SDC3, SDCCAG8, SEC14L1, SEC22A, SEC31A, SEC61A2, SEC61G, SELENOF, SEMA3D, SEMA3F, SEMA4C, SEMA5B, SEMA6B, SEPTIN8, SERINC3, SERPINA1, SERPINA3, SERPINB1, SERPINB6, SERPINF1, SERPING1, SERPINH1, SERTAD1, SETDB1, SEZ6L2, SF3A3, SF3B3, SFPQ, SFSWAP, SFXN3, SGCB, SGCE, SGIP1, SGSH, SH2B3, SH3BGRL, SH3GL1, SH3GLB1, SH3PXD2B, SH3TC1, SHC2, SHMT2, SHROOM2, SIDT2, SIGLEC1, SIGLEC8, SIRPA, SIVA1, SIX5, SKI, SKIC3, SLA2, SLC10A7, SLC12A2, SLC15A3, SLC15A4, SLC22A25, SLC25A13, SLC25A14, SLC25A36, SLC25A37, SLC27A1, SLC27A3, SLC29A2, SLC2A3, SLC35A2, SLC35E1, SLC35E3, SLC38A6, SLC46A3, SLC52A1, SLC9A7, SLCO3A1, SLCO5A1, SLITRK6, SMAD7, SMARCD2, SMIM3, SMIM7, SMN1, SMUG1, SMYD2, SNAI1, SNAI3, SNAPC1, SNF8, SNPH, SNRNP48, SNRPA, SNRPA1, SNRPD2, SNRPD3, SNX1, SNX2, SNX8, SOCS3, SOCS6, SOD2, SOHLH1, SON, SOWAHD, SOX17, SOX18, SOX4, SOX6, SOX7, SP100, SP110, SP140, SP140L, SPAG4, SPARC, SPARCL1, SPATS1, SPATS2, SPATS2L, SPCS3, SPDL1, SPG7, SPN, SPOCD1, SPOCK2, SPRR2B, SPRY1, SPRYD7, SPSB1, SQOR, SRBD1, SRD5A3, SRGAP2, SRGN, SRI, SRP72, SRPX, SRRM1, SRRM2, SRSF10, SRSF11, SRSF3, SRSF9, SRXN1, SSBP1, SSBP2, SSH1, SSH2, SSPN, SSTR2, ST6GALNAC3, ST6GALNAC6, ST7L, STAC3, STAG2, STAMBPL1, STARD13, STAT2, STK32C, STMN2, STMN3, STN1, STOML1, STON1, STX12, STX8, SUFU, SULT1C4, SUPT20H, SUPT7L, SVBP, SVOPL, SWI5, SYCE1, SYDE1, SYF2, SYNCRIP, SYNPO, SYNPO2, TACC1, TAF1, TAF1D, TAF8, TAMALIN, TAOK3, TAP2, TARP, TATDN1, TBC1D2, TBC1D25, TBCC, TBK1, TBPL1, TBX2, TBX5, TBXAS1, TC2N, TCEAL3, TCEAL4, TCEAL8, TCEAL9, TCL1B, TCTN1, TDRD6, TECPR1, TECPR2, TEFM, TENT5A, TERF1, TEX29, TFPI, TFPT, TGFBI, TGM2, TGOLN2, THBD, THBS4, THEMIS2, THG1L, THOC6, THYN1, TICAM1, TIMMDC1, TIMP1, TINF2, TIPE2, TIPRL, TLCD2, TLE3, TLR4, TM4SF1, TM6SF1, TMA16, TMBIM1, TMCC3, TMED9, TMEM119, TMEM121, TMEM127, TMEM132A, TMEM165, TMEM18, TMEM185A, TMEM204, TMEM219, TMEM229B, TMEM233, TMEM263, TMEM268, TMEM39A, TMEM45A, TMEM50A, TMEM54, TMEM87A, TMEM88, TMEM91, TMEM92, TMOD2, TMSB10, TMSB15B, TNFAIP8, TNFRSF10A, TNFRSF4, TNFSF12, TNFSF13B, TNK2, TOP1, TOR4A, TPI1, TPM1, TPM2, TPM3, TPPP3, TPSAB1, TPTE, TPTE2, TRA2B, TRADD, TRAF2, TRAPPC2L, TRIAP1, TRIB3, TRIL, TRIM23, TRIM34, TRIM46, TRIM6, TRIM65, TRIOBP, TRIP4, TRIP6, TRO, TRPM2, TRPM5, TRPV2, TSC22D1, TSC22D3, TSHZ3, TSLIG3C, TSPAN11, TSPAN9, TSPO2, TSPYL2, TSSC4, TTC1, TTC27, TTC9C, TTLL11, TUBA1A, TUBA1B, TUBB3, TUBB6, TULP3, TUSC3, TWF2, TWIST1, TWIST2, TXNDC12, TXNDC15, TYROBP, U2AF1, U2AF1L4, UBA2, UBA3, UBA6, UBAC2, UBAP2L, UBC, UBE2B, UBE2C, UBE2D2, UBE2L6, UBE2Q1, UBR1, UCN, UFC1, UFD1, UGCG, UGP2, UIMC1, UPF2, USE1, USP18, USP22, USP40, USP47, USP48, USP7, USP9X, UTP11, UTP6, UTY, VAMP4, VAMP5, VCF1, VDAC3, VEGFA, VEGFC, VGLL4, VILL, VIRMA, VKORC1, VMA21, VOPP1, VPS18, VPS29, VPS33B, VPS45, VSIG2, VSIG4, VTI1A, VWF, WASF2, WASHC3, WBP4, WDR20, WDR26, WDR33, WDR41, WDR43, WDR54, WDR70, WDR82, WDR86, WFDC10B, WNT6, WTIP, XPOT, XRCC1, XRCC6, XYLT2, YAE1, YAF2, YARS2, YBX3, YIF1B, YLPM1, YWHAB, YWHAH, YY1, YY2, ZBTB1, ZBTB2, ZBTB33, ZBTB45, ZBTB6, ZC3H10, ZCCHC10, ZCCHC24, ZCRB1, ZDHHC2, ZDHHC21, ZFAND2A, ZFP36, ZFP91, ZFY, ZFYVE21, ZFYVE27, ZMAT3, ZNF100, ZNF17, ZNF22, ZNF226, ZNF230, ZNF24, ZNF250, ZNF251, ZNF256, ZNF260, ZNF264, ZNF335, ZNF337, ZNF33A, ZNF34, ZNF394, ZNF395, ZNF415, ZNF430, ZNF436, ZNF44, ZNF451, ZNF462, ZNF469, ZNF480, ZNF514, ZNF521, ZNF524, ZNF526, ZNF544, ZNF551, ZNF563, ZNF581, ZNF609, ZNF622, ZNF638, ZNF644, ZNF646, ZNF671, ZNF674, ZNF689, ZNF7, ZNF703, ZNF764, ZNF768, ZNF773, ZNF780B, ZNF79, ZNF85, ZPR1, ZRANB1, ZRANB2, ZRSR2, ZSWIM4, ZSWIM7, ZXDA

Column: pone.0042377.s012.xls-103T_vs_103N_down-Unnamed_11
Caption: the matched normal tissues, while an average of 1743 mRNAs (range from 1081–2140) down-regulated (**Table S12**)  Differentially Expressed mRNAs.(XLS)  Click here for additional data file
Genes (1900): A1BG, AAAS, AADACL3, ABCA4, ABCB1, ABCB8, ABCC11, ABCC6, ABCG1, ABCG4, ABHD14A, ABHD15, ABHD16A, ABHD4, ABI1, ABLIM2, ABTB1, ACAA1, ACAA2, ACACB, ACAD10, ACADM, ACAT1, ACBD4, ACCS, ACE, ACHE, ACMSD, ACO2, ACOT1, ACOT11, ACSF2, ACSL3, ACSL5, ACSL6, ACSM2A, ACSM3, ACTMAP, ACVR1, ACY1, ACY3, ADA2, ADAM18, ADAM21, ADAM22, ADAM29, ADAM30, ADAMTSL2, ADAR, ADCY6, ADGRF3, ADH6, ADPRHL1, ADRA1A, AGAP1, AGO1, AGO2, AGPAT1, AGPAT2, AGTRAP, AGXT, AGXT2, AHCY, AIF1, AIF1L, AIFM1, AIM2, AIMP1, AIPL1, AKAP4, AKIRIN1, AKR1A1, AKR7A3, AKR7L, ALB, ALDH1B1, ALDH2, ALDH3A1, ALDH3B1, ALDH4A1, ALDH6A1, ALDH8A1, ALDOA, ALDOB, ALG8, ALOX15, ALPI, AMACR, AMBP, AMER3, AMIGO1, AMMECR1, AMMECR1L, AMN, AMPD2, ANG, ANK1, ANKMY1, ANKRD2, ANKRD30A, ANKRD50, ANTXR1, ANXA13, ANXA9, AP1M2, AP2A1, AP4M1, APAF1, APEH, APH1A, APOA5, APOM, APOO, AQP1, AQP11, AQP12B, AQP3, AQP6, ARCN1, ARF1, ARFIP1, ARHGAP25, ARHGAP9, ARHGEF1, ARHGEF10, ARHGEF16, ARHGEF26, ARHGEF28, ARHGEF35, ARHGEF7, ARL13A, ARL4D, ARL6IP6, ARPC2, ARPC4, ARRDC1, ARSA, ARSG, ART3, ARTN, ASAP2, ASB10, ASB12, ASB13, ASB17, ASIC3, ASMTL, ASPH, ASPNAT, ASRGL1, ASS1, ASXL3, ATG13, ATG16L1, ATG4D, ATL1, ATOH8, ATP11C, ATP2A1, ATP2B3, ATP2B4, ATP2C2, ATP5F1A, ATP5F1C, ATP5MC3, ATP6V0B, ATP6V0E2, ATP6V1C2, ATP6V1H, ATP8B3, ATXN2L, AURKAIP1, AURKC, AVPR1B, AXDND1, AZGP1, AZIN1, BAG4, BAG6, BAIAP2L2, BANF2, BATF3, BCAM, BCAS4, BCAT1, BCKDHA, BCKDHB, BCL7A, BCO2, BCOR, BDKRB2, BDNF, BEND7, BET1L, BEX5, BFSP2, BICD2, BICDL1, BIN1, BIRC3, BMF, BMP3, BMP4, BOLL, BPIFA2, BPTF, BRD2, BRICD5, BRINP2, BRPF1, BSPRY, BTD, BTN1A1, BTN3A3, BTNL9, C11orf91, C15orf40, C16orf89, C17orf78, C19orf12, C1QL2, C1QTNF3, C1QTNF6, C1orf53, C1orf94, C4orf36, C5orf58, C6orf141, CA1, CA10, CA12, CABP7, CACNB2, CACNB4, CACTIN, CACYBP, CADM1, CADM4, CALM1, CALML5, CAMK2B, CAMTA2, CAND2, CAPN3, CAPS, CARMIL1, CARMIL2, CASP2, CASTOR1, CASZ1, CATSPERD, CAV1, CAVIN2, CBLC, CBR1, CBS, CBX3, CBX8, CC2D2A, CC2D2B, CCDC124, CCDC126, CCDC160, CCDC24, CCDC33, CCDC50, CCDC70, CCDC83, CCDC88A, CCK, CCL19, CCL25, CCM2, CCM2L, CCNB1IP1, CCNK, CCNP, CCNYL1, CCR5, CCR7, CCR9, CD14, CD164, CD180, CD33, CD59, CD74, CD8A, CDC20, CDCA5, CDCP1, CDH1, CDH16, CDH18, CDHR1, CDHR5, CDIN1, CDIP1, CDK1, CDK5R1, CDK6, CDKL2, CDKL5, CDKN1C, CDS1, CDYL, CEACAM1, CEACAM18, CEACAM3, CEACAM6, CELA3A, CELF1, CELF3, CELF4, CELF6, CENPE, CERS2, CFAP52, CGNL1, CHAC1, CHAC2, CHAD, CHCHD10, CHDH, CHFR, CHGB, CHIC1, CHRNA10, CHST4, CIDEC, CIMIP1, CIPC, CKAP4, CKM, CLCN2, CLCN5, CLCNKA, CLDN10, CLDN19, CLDN3, CLDN4, CLDN7, CLDN9, CLEC1B, CLHC1, CLN3, CLOCK, CLPSL1, CLTRN, CMBL, CMIP, CMTM1, CMTM3, CMTM4, CNGA1, CNKSR2, CNN1, CNR1, CNTLN, COASY, COBL, COBLL1, COL11A2, COL18A1, COL24A1, COL27A1, COL4A3, COL4A5, COL7A1, COLQ, COX6A1, COX6A2, COX7B, COX7C, COX8A, CPN2, CPS1, CPT1B, CPT1C, CRB3, CREM, CRYAA, CRYL1, CSAG3, CSDC2, CSF1R, CSK, CT45A5, CTLA4, CTNND1, CTSB, CTSH, CTXN3, CUL1, CXCL1, CXCL12, CXCL9, CXCR1, CXCR2, CYB561A3, CYB561D1, CYB5A, CYC1, CYCS, CYFIP1, CYFIP2, CYLD, CYP17A1, CYP2B6, CYP3A43, CYP4A22, CYP8B1, CYS1, CYSRT1, CYSTM1, DACT1, DAXX, DAZAP2, DAZL, DBNDD1, DBNL, DCAF11, DCAKD, DCST1, DCT, DCX, DCXR, DDIT4L, DDX20, DEFB1, DEFB118, DEFB128, DEGS2, DENND11, DERL3, DGKA, DGKB, DGKE, DGKG, DGLUCY, DHCR24, DHDH, DHRS11, DHX15, DIRAS1, DISC1, DIXDC1, DKK1, DLK1, DLK2, DLX2, DMAP1, DMBT1, DMD, DMXL2, DNAAF2, DNAAF9, DNASE1, DNM1L, DNPH1, DOC2B, DOCK4, DOHH, DPF1, DPH2, DPP6, DPY19L3, DSG4, DSN1, DUSP10, DUSP15, DUSP2, DUSP8, DUT, DYNLL2, DYRK2, DYRK3, DYSF, E2F2, EAF2, EARS2, ECE2, ECH1, ECHS1, ECI1, ECI2, ECSIT, EDAR, EDDM3A, EDDM3B, EDNRA, EEIG1, EFCAB12, EFCAB14, EFNA4, EFNA5, EGF, EGFR, EHD3, EHHADH, EHMT2, EIF2B4, EIF4ENIF1, EIF4G1, EIF5AL1, EIF6, ELAPOR1, ELAPOR2, ELK1, ELK3, ELOVL7, EMC10, EME1, EMX1, ENDOG, ENG, ENPP5, EPB41L4B, EPHX2, EPN1, EPN2, EPS8L2, ERBB2, ERBB3, ERICH4, ERLIN1, ERMN, ERP27, ESPL1, ESPN, ESRRG, ETS1, ETV1, ETV4, EVA1A, EVL, EVPL, EVPLL, EXT1, EXTL1, EYA1, EZH2, F3, FAAH2, FABP3, FABP6, FAHD1, FAIM, FAM107A, FAM120B, FAM120C, FAM131B, FAM131C, FAM13B, FAM149A, FAM177A1, FAM181B, FAM186B, FAM216A, FAM3B, FAM76A, FASTK, FBXO17, FBXO27, FCGR2B, FCGR2C, FDCSP, FDX1, FER1L5, FFAR2, FGF1, FGF8, FGF9, FGFR1OP2, FGFR2, FGFR4, FGFRL1, FHIT, FIBCD1, FKBP1B, FKBP2, FKBP5, FKBP6, FKTN, FNIP2, FNTA, FOLR1, FOLR3, FOXH1, FOXI2, FOXJ1, FOXL2NB, FOXN3, FOXN4, FOXO3, FOXQ1, FRG2B, FSCN2, FSTL4, FTCD, FUT2, FUT8, FXYD2, FXYD3, FXYD4, FZD5, FZD6, G6PC3, GAB2, GABBR1, GABRA1, GABRA5, GABRB1, GABRG1, GALE, GALK1, GALNS, GALNT8, GARIN5A, GART, GAS2L1, GATA4, GATD3, GC, GCAT, GCDH, GCHFR, GCNT2, GCOM1, GDF15, GDF7, GDF9, GET1, GFRA2, GGA3, GGACT, GGH, GGT1, GGTLC2, GH1, GH2, GHDC, GHSR, GIGYF2, GJB1, GK, GKN1, GLRA2, GLRX2, GLT8D1, GLYAT, GLYATL1, GLYCTK, GMPPB, GMPR, GNL3, GNRH2, GNRHR, GOLT1A, GOLT1B, GON7, GOT1, GP2, GP6, GPAA1, GPBP1, GPC3, GPM6B, GPN3, GPR150, GPR160, GPR162, GPR17, GPR37L1, GPR84, GPRIN2, GPT2, GPX1, GPX2, GPX3, GRAMD2A, GRAMD2B, GRHPR, GRID1, GRIK2, GRIN2A, GRIPAP1, GRK4, GRTP1, GSDMB, GSDME, GSG1, GSN, GSTA1, GSTA2, GSTA3, GSTM3, GSTM4, GSTO2, GSTP1, GTF2H2C_2, GTF2H4, GTF2I, GTPBP3, GUCA2A, GYG1, GYPE, GZMM, H1-7, H2AC21, H3-4, H4C16, H4C5, HAAO, HADH, HAND1, HAPLN1, HAPLN4, HBA1, HBA2, HCN4, HCRT, HDGF, HES7, HGD, HIF3A, HJV, HMBS, HMGB2, HMGB3, HMGCS2, HNF1A, HNRNPLL, HOGA1, HOPX, HOXA1, HOXA10, HOXB2, HOXB9, HOXC12, HOXC6, HOXC8, HOXD8, HPCAL1, HRC, HROB, HS3ST4, HSD11B2, HSD17B14, HSF4, HSFX2, HSPA2, HSPB1, HSPB6, HSPB7, HSPB9, HTN3, HTR3A, HTT, HUS1B, HVCN1, HYKK, IDH2, IDH3B, IDH3G, IFNA14, IFT122, IFT88, IGF2, IGF2BP2, IGFL2, IGFL3, IGLL1, IHH, IKZF2, IKZF4, IL13RA1, IL15RA, IL17RC, IL17REL, IL18BP, IL1RN, IL20RA, IL27RA, IL32, IL33R, IL36RN, IL4I1, IL7R, ILK, IMPA2, IMPDH1, INCA1, INHBE, INMT, INPP4A, INS, INSYN1, INTS6, IPMK, IPO8, IQCF5, IQCF6, IRAG1, IRGQ, IRX5, ISL1, ISOC2, ITGA10, ITGA3, ITGB1, ITGB3, ITIH6, ITM2B, JCHAIN, JDP2, JMJD8, JPH1, JRK, JUP, KANK2, KANSL1, KANSL1L, KCNAB1, KCNAB2, KCNE5, KCNH6, KCNIP2, KCNIP4, KCNJ15, KCNK13, KCNK15, KCNK16, KCNK17, KCNMA1, KCNMB3, KCNQ2, KCNQ4, KCNQ5, KCNS1, KCNS3, KCNV2, KCTD15, KCTD6, KHK, KIAA1217, KIF2A, KIF4B, KIFC2, KIR2DL3, KITLG, KLC2, KLF1, KLF11, KLHDC3, KLHDC7A, KLHL22, KLHL33, KLHL34, KLK10, KLK11, KLK2, KLK3, KNCN, KPNA5, KRT13, KRT14, KRT18, KRT32, KRT7, KRT72, KRT78, KRT80, KRTAP1-3, KRTAP10-10, KRTAP12-3, KRTAP22-2, KRTAP23-1, KRTAP3-1, KRTAP4-12, KRTAP4-7, KRTAP5-10, KRTAP5-4, KRTAP9-9, L3MBTL1, L3MBTL3, LACTB2, LAMA3, LAMTOR5, LBR, LCE2A, LCE2D, LCE6A, LCN2, LDB3, LDHD, LDLRAD2, LEAP2, LECT2, LEMD2, LGALS14, LGALS2, LGMN, LHPP, LHX2, LILRA4, LILRB5, LIMCH1, LIME1, LIMK2, LIN28A, LIN54, LITAF, LLGL2, LMF2, LMLN, LMTK2, LPAR1, LRBA, LRCH2, LRIG3, LRRC1, LRRC24, LRRC26, LRRC75B, LRRC8D, LSR, LTB4R, LUZP1, LY6G6C, LY6H, LY86, LY9, LYG1, LYPD6B, MAB21L2, MACROD1, MAD1L1, MADCAM1, MAFG, MAGEA9B, MAGEB4, MAGED4B, MAGEE2, MAL, MAMSTR, MANEAL, MAP4K4, MAP7D2, MAPK14, MAPK4, MAPK8IP2, MARCHF2, MARCHF8, MARVELD3, MASP1, MAST4, MATCAP2, MAX, MB, MBD3L2, MBD3L5, MCCD1, MCF2, MCHR1, MCM4, MCM7, MCPH1, MCRIP1, MCRIP2, MCRS1, MCTP1, MDFI, ME3, MED7, MEF2A, MEGF11, MELK, MEOX1, METTL15, METTL26, METTL6, MGAT3, MGRN1, MIA, MIEF2, MINDY1, MKKS, MKLN1, MLC1, MLNR, MLST8, MME, MMP16, MNMIP1, MNT, MOCS3, MORF4L2, MOV10L1, MPC1, MPIG6B, MPO, MPST, MPZL3, MRFAP1, MRO, MRPL10, MRPL2, MRPL39, MRPL52, MRPS12, MSH5, MSI2, MSLN, MSRA, MSRB1, MST1, MSTO1, MT1F, MT1G, MT1H, MT1X, MTCL2, MTFR1, MTFR2, MTIF2, MTO1, MTURN, MTUS2, MTX1, MUC1, MUC4, MVP, MYH14, MYL3, MYO5A, MYOM1, MYOT, MYOZ3, NAA60, NACA, NANOG, NAPRT, NAPSA, NAV2, NBAS, NBEAL1, NBPF6, NCCRP1, NCDN, NCOR2, NCR3, NCS1, NDOR1, NDRG1, NDUFB2, NDUFS7, NECAB2, NEDD4L, NEFH, NEIL2, NEK3, NF2, NFATC2, NFATC4, NFE2, NFKBIL1, NFRKB, NGF, NHERF1, NHSL1, NHSL3, NICOL1, NIPA2, NIPSNAP1, NKD1, NKX2-5, NLE1, NLRP12, NLRP2, NLRP9, NME1, NOS3, NOX1, NPB, NPR3, NPSR1, NPTX1, NPY2R, NPY5R, NQO2, NR1D1, NR1I2, NR1I3, NR2F2, NR3C1, NR3C2, NREP, NRG1, NT5C2, NTNG1, NTRK2, NUBP2, NUDT17, NUDT2, NUDT6, NUDT8, NUP210, NUP210L, NUP62, NUTM2G, NXPE1, OAS2, ODF1, OGG1, OIP5, OLIG1, OLR1, OMP, OPCML, OPLAH, OPRM1, OR10G3, OR14C36, OR1J4, OR2G6, OR2S2, OR2T6, OR3A3, OR4A16, OR4K17, OR51B6, OR5AP2, OR6K2, OR7C2, OR8G1, OR9G9, OSBPL9, OST4, OTOGL, OTUD5, OTUD6A, OTX2, OVOL1, OXER1, OXT, P2RX3, P2RX6, PABPC1L2A, PACSIN1, PAIP1, PAK6, PALM, PALM3, PALS1, PAN2, PAOX, PARD6A, PARP3, PARP9, PATE3, PATZ1, PAX4, PAX7, PAX8, PBLD, PBRM1, PCBD1, PCBP3, PCCA, PCCB, PCDH15, PCDH9, PCDHA12, PCDHA5, PCDHGA4, PCDHGB3, PCDHGC3, PCGF3, PCK1, PCK2, PCLO, PCP4, PCSK1N, PCYT1B, PCYT2, PDCD6IP, PDE4B, PDE4D, PDE4DIP, PDE6G, PDE8B, PDE9A, PDHA1, PDIA4, PDK2, PDXK, PDXP, PDZD4, PDZK1, PDZK1IP1, PEAK3, PEBP1, PEG3, PENK, PEPD, PEX19, PFKFB2, PGAP2, PGGT1B, PGLYRP4, PGM5, PHACTR3, PHB1, PHETA1, PHGR1, PHKA1, PHLDB2, PHYHD1, PI16, PI3, PI4KA, PICK1, PIGQ, PIK3C2G, PILRA, PIP4K2C, PIP4P1, PIP5K1A, PIP5K1B, PIP5KL1, PITX2, PITX3, PKHD1L1, PKMYT1, PLA2G10, PLA2G2A, PLAAT2, PLAC8, PLAU, PLB1, PLCD1, PLCL2, PLD5, PLEKHA4, PLEKHG5, PLEKHG6, PLEKHG7, PLEKHJ1, PLIN4, PLIN5, PLLP, PLP1, PLPP2, PLXNA4, PNLIPRP1, PNMA8A, PNPLA1, PNPLA5, PODNL1, PODXL, POFUT2, POGLUT3, POLDIP3, POLE3, POLL, POLR3B, POM121L12, POMC, PPA2, PPARGC1B, PPIF, PPIP5K1, PPM1B, PPM1J, PPOX, PPP1R12A, PPP1R14D, PPP1R16A, PPP1R18, PPP1R8, PPP2R1B, PPP2R2B, PPP2R3A, PPP3CA, PPP4R4, PRB1, PRC1, PRDM2, PRELID2, PREPL, PRICKLE1, PRKCG, PRKCZ, PRKD2, PRMT3, PROM2, PROSER3, PRPF40B, PRR15, PRR15L, PRR3, PRRG1, PRRG2, PRRT4, PRRX1, PRSS54, PRSS8, PRTFDC1, PSG4, PSG6, PSMB8, PSME4, PSTPIP1, PTAFR, PTBP1, PTCH1, PTGER1, PTGER3, PTH1R, PTK6, PTMS, PTP4A1, PTPN18, PTPN20, PTPN7, PTPRCAP, PTPRH, PTPRS, PTX3, PURG, PXMP2, PYCR3, PYHIN1, QPRT, RAB17, RAB24, RAB25, RAB26, RAB3IP, RAB4B, RAB5C, RABL2B, RAD17, RAD51, RALYL, RANBP3, RANBP3L, RANGAP1, RAPH1, RARA, RASGEF1B, RASGRP1, RASGRP2, RASGRP4, RASL11A, RASSF10, RASSF5, RASSF7, RASSF8, RBBP6, RBBP8NL, RBFOX1, RBM10, RBM20, RBM38, RBM47, RBP4, RBP5, RBPMS, RCAN1, RDH10, REEP6, REG3A, REG4, RELL2, REN, RENBP, REPIN1, RFC4, RFWD3, RFX1, RFX2, RFX5, RGN, RGR, RGS12, RGS3, RGSL1, RHBDD1, RHBDD2, RHBDL1, RHBG, RHCG, RHOBTB2, RHOC, RIDA, RIF1, RIMBP2, RIMS2, RIPPLY1, RMDN2, RMND1, RNASE4, RNF121, RNF125, RNF14, RNF144A, RNF166, RNF182, RNF183, RNF20, RNF214, RNF220, RNF38, RNH1, RNPEPL1, RORA, RPL36, RPS20, RRAGD, RRBP1, RREB1, RRM2B, RTKN, RUFY1, RUVBL2, S100A1, S100A13, S100A14, SAA1, SAG, SAMD12, SAMD9, SAPCD2, SAR1B, SARS2, SAXO4, SCAF1, SCAMP3, SCGB1C1, SCGB1D2, SCGB2A1, SCN2B, SCUBE1, SDCBP2, SDHC, SDSL, SEC13, SEC61A1, SELENBP1, SEMA3E, SEMA4B, SEPHS2, SEPTIN8, SERAC1, SERGEF, SERPINA1, SERPINA9, SERPINB8, SET, SF1, SF3A1, SFTA2, SFXN2, SH2B1, SH2D4A, SH2D4B, SH2D5, SHBG, SHD, SHH, SHISA3, SHMT1, SHOX2, SHTN1, SIGLEC10, SIGLEC9, SIN3A, SIRPB1, SIRPG, SIX2, SLC12A8, SLC13A1, SLC13A3, SLC16A11, SLC16A2, SLC16A5, SLC16A6, SLC17A1, SLC17A3, SLC1A5, SLC22A1, SLC22A10, SLC22A12, SLC22A13, SLC22A6, SLC22A8, SLC23A3, SLC24A2, SLC24A3, SLC25A1, SLC25A11, SLC25A25, SLC25A33, SLC25A34, SLC25A39, SLC25A42, SLC25A5, SLC26A6, SLC27A2, SLC27A6, SLC28A1, SLC29A4, SLC2A12, SLC2A2, SLC2A4RG, SLC30A1, SLC30A8, SLC33A2, SLC34A1, SLC35E4, SLC35F5, SLC36A2, SLC38A3, SLC43A2, SLC45A4, SLC4A1, SLC51B, SLC5A10, SLC5A8, SLC60A1, SLC66A1, SLC68A1, SLC6A18, SLC6A19, SLC6A2, SLC6A9, SLC7A7, SLC7A9, SLC9A8, SLCO1C1, SLCO4A1, SLCO4C1, SLFNL1, SLITRK4, SLPI, SMARCC2, SMARCD3, SMC2, SMDT1, SMIM24, SMIM29, SMPD1, SMPD4, SMPDL3B, SMTNL2, SNED1, SNRPB2, SNX1, SNX21, SNX33, SNX5, SNX6, SOAT2, SORCS1, SOSTDC1, SOWAHA, SOX14, SOX21, SOX30, SOX9, SP7, SP8, SPAG11B, SPATA45, SPATA46, SPDYE2, SPEF2, SPHK1, SPHK2, SPHKAP, SPIB, SPIC, SPINT1, SPINT2, SPIRE1, SPMAP2, SPMIP6, SPMIP8, SPN, SPNS1, SPNS2, SPOCK2, SPON2, SPOPL, SPP1, SPRED1, SPRR1A, SPRR1B, SPRR2A, SPRR2D, SPRR2E, SPRR2G, SPRTN, SPTB, SPTBN4, SRPK3, SRPX, SSBP4, SSC5D, SSPN, SSTR5, ST18, STAC, STAMBP, STARD10, STAU1, STING1, STK36, STK40, STOX1, STRA6, STUM, STXBP5, STXBP5L, SUCLG1, SULF1, SULT1C2, SUMF1, SUN5, SUSD2, SUSD3, SYBU, SYN2, SYNGR4, SYPL1, SYPL2, SYT1, SYT10, SYT13, SYT17, SYT2, SYT9, SYTL1, SYTL5, SZRD1, SZT2, TAC3, TAF6, TAPBP, TAS2R40, TAS2R46, TATDN3, TBCD, TBCEL, TBCK, TBX5, TBXA2R, TCAIM, TCEAL1, TCERG1, TCF21, TCOF1, TCP11L1, TDRD3, TEC, TECR, TEF, TENT5C, TERB2, TEX11, TEX261, TFEB, TGIF1, THAP7, THNSL1, TIMD4, TINAG, TINAGL1, TIPE3, TJAP1, TLE2, TLE5, TM2D1, TM4SF5, TM7SF2, TMC4, TMC6, TMCC1, TMCC2, TMED6, TMEM125, TMEM129, TMEM139, TMEM150A, TMEM174, TMEM176A, TMEM176B, TMEM202, TMEM222, TMEM230, TMEM231, TMEM242, TMEM25, TMEM255A, TMEM37, TMEM44, TMEM45B, TMEM52, TMEM63B, TMEM82, TMEM89, TMEM8B, TMEM94, TMIGD2, TMLHE, TMPRSS11F, TMPRSS4, TMPRSS9, TMUB1, TNC, TNFSF10, TNFSF4, TNFSF9, TNK1, TNNC1, TNNI1, TNS2, TNS3, TOB1, TOE1, TOGARAM2, TOM1L2, TOMM20L, TOMM7, TP73, TPD52, TPD52L1, TPH1, TPMT, TPO, TPPP, TPRG1L, TPRN, TRAF4, TRAFD1, TRAM1L1, TRAPPC5, TRDMT1, TREH, TREX1, TRH, TRIM14, TRIM21, TRIM5, TRIM51, TRIM55, TRIOBP, TRMT1, TRMT2A, TROAP, TRPM3, TRPM6, TRPV4, TRPV6, TSC2, TSHB, TSPAN1, TST, TSTD1, TTBK1, TTC36, TTC9B, TTI2, TTLL10, TTLL5, TTN, TUBA8, TXLNG, TXN, TXNDC5, TYRP1, UBAC2, UBE2C, UBE2D3, UBE2E1, UBE2E3, UBE2J2, UBE2NL, UBE2QL1, UCHL1, UGT1A6, UGT2B10, UGT2B4, UGT2B7, ULBP3, UMODL1, UNC119, UNC13A, UNG, UPF2, UPK1A, UPK2, UQCRC1, UQCRFS1, USH1G, USP1, USP17L2, USP50, UXT, VEPH1, VNN2, VPREB3, VPS36, VSIR, VSTM2L, VTN, VWA8, VXN, WDR18, WDR25, WDR38, WDR62, WDR87, WFDC2, WFIKKN1, WHRN, WIPF3, WLS, WNT7A, WWC1, XAGE2, XKR3, XPNPEP2, XPO1, XPO6, XYLT1, YBX2, YPEL3, YWHAZ, ZBTB16, ZBTB20, ZBTB22, ZBTB32, ZBTB37, ZBTB40, ZBTB7A, ZBTB8B, ZC2HC1C, ZCWPW2, ZDHHC4, ZDHHC9, ZFP3, ZFP57, ZFP62, ZFR2, ZFTRAF1, ZFYVE16, ZFYVE27, ZFYVE28, ZFYVE9, ZG16, ZGLP1, ZGPAT, ZIK1, ZKSCAN5, ZMYND15, ZNF112, ZNF132, ZNF148, ZNF185, ZNF226, ZNF229, ZNF331, ZNF345, ZNF384, ZNF385A, ZNF407, ZNF468, ZNF474, ZNF493, ZNF503, ZNF519, ZNF575, ZNF580, ZNF644, ZNF655, ZNF668, ZNF678, ZNF695, ZNF707, ZNF750, ZNF837, ZNF841, ZNF843, ZP3, ZSCAN20, ZSCAN30, ZSWIM5
